Gene lists read by software from the paper's tables and supplementary files (Rummagene). Names were converted to human gene symbols, whatever the organism studied; row order is not kept.

Genes (31): LDLR VHL RYR1 AR GAA BMPR1A RYR2 APC ATP7B FBN1 PTEN TSC1 WT1 BRCA1 MEN1 HNF1A OTC COL3A1 MUTYH TP53 RPE65 KCNQ1 SDHD NF2 STK11 HFE ACVRL1 BTD RB1 MLH1 PKP2
Column: v1.xml-Table_1-Gene

Paper: PMC13097145
